Gene lists read by software from the paper's tables and supplementary files (Rummagene). Names were converted to human gene symbols, whatever the organism studied; row order is not kept.

Genes (34): STAT3, STAT5A, STAT2, FGFR1, FYN, IRF9, FGFR3, EGFR, LRP5, TBK1, IRF1, MDM2, TYK2, RELA, JAK1, IFNGR1, PTK2, CHEK1, RIGI, IFNAR1, RIPK3, CHEK2, RIPK1, CDK6, MALT1, SRC, IFNAR2, CDK4, STAT5B, KRAS, TP53, UBB, NFKBIA, CDK9
Column: 41467_2024_50395_MOESM4_ESM.xlsx-Supplementary_Data_1-Unnamed_2

Genes (35): JAK1, STAT2, RELA, FGFR1, KRAS, RIGI, EGFR, PTK2, TP53, MALT1, UBB, STAT5A, NFKBIA, PTEN, LRP5, TBK1, CDK9, RIPK1, STAT3, IRF1, CDK6, FYN, SRC, RIPK3, MDM2, FGFR3, CDK4, IFNAR2, IRF9, CHEK2, TYK2, IFNGR1, IFNAR1, CHEK1, STAT5B
Column: 41467_2024_50395_MOESM6_ESM.xlsx-Fig_3d-Unnamed_2; 41467_2024_50395_MOESM6_ESM.xlsx-Fig_3e-Unnamed_2

Genes (26): MDM2, STAT2, TYK2, FGFR1, JAK1, CHEK1, CDK6, IFNGR1, IFNAR1, FGFR3, TBK1, IRF9, LRP5, EGFR, FYN, STAT5B, RIPK1, STAT3, NFKBIA, SRC, CHEK2, MALT1, STAT5A, RELA, IFNAR2, CDK9
Column: 41467_2024_50395_MOESM6_ESM.xlsx-Fig_3f-Unnamed_2

Genes (34): RIPK1, FYN, STAT5A, IRF9, RIGI, CHEK1, STAT5B, FGFR1, FGFR4, RELA, SRC, STAT3, LRP5, IRF1, IFNAR1, FGFR3, MDM2, NFKBIA, CDK9, JAK1, EGFR, IFNGR1, PTEN, IFNAR2, TYK2, STAT2, TP53, UBB, PTK2, CDK6, CHEK2, CDK4, TBK1, MALT1
Column: 41467_2024_50395_MOESM6_ESM.xlsx-Fig_3g-Unnamed_2

Genes (374): NUPR1, GBP2, HERC5, GALNT3, KIAA1217, STAT1, XBP1, IFIH1, SLC12A7, NCOA7, CMKLR2, OGFR, APOL1, SNTB2, MLKL, MDK, ZFYVE26, CLIC2, UHMK1, MT2A, LGALS3BP, PNPT1, IFITM2, HLA-C, OPTN, S100A11, CBR3, ADAR, MUC1, MOV10, DUSP5, GRAMD1B, TAP2, CTSL, PLAUR, RSPO3, JAK2, ICAM1, NKX3-1, ETV6, PABIR3, NFE2L3, BTN3A1, PDZD2, SAT1, PDP1, SDSL, ZNFX1, SECTM1, GBP1, TMEM62, PARP9, HLA-DMA, LIMA1, TYMP, IL6, FBLN5, SETX, IFI6, IFITM1, SLC30A7, PRKD2, IFIT1, EREG, PML, IGFBP4, CCL2, ZFYVE28, LIFR, USF1, JADE2, RIPK2, TRIM5, CDCP1, OTUD4, OAS1, TAPBP, HEG1, GANC, CXCL16, GOLM1, CITED2, RUNX3, TRANK1, PARP8, TNC, SEMA3F, H2AC19, TRIM25, ACP2, EIF2AK2, FZD4, STARD8, TNFRSF1B, IFIT5, FLT3LG, CALCOCO2, USP18, GMPR, ASS1, TBX15, EDEM2, IFNAR2, SLC2A3, BRI3, TRIM14, SBNO2, MVP, ISG15, SIX1, FST, PCDH7, NT5E, SLFN12, HOXB4, RAB43, ADCY7, CTSS, TNFAIP3, GTPBP1, XRN1, CD47, BST2, RNF19B, SAMD9, CREM, BMAL2, THTPA, TNS4, HAPLN3, GSTK1, IFI44, GSDMD, PLSCR1, TNS1, ABHD16A, TRIB1, NUAK2, BAK1, NDST2, BTN3A3, PHF11, ANO4, TRIM21, PLEKHA4, IFI35, LMO7, NT5C3A, SH2B3, ZFP36, CLIC3, LY6E, KRT17, NMI, TESK2, CSAG1, STING1, CEBPB, C5orf15, IGFBP6, CNDP2, DYNLT1, PSME1, BCAR3, ANKRD33B, APOL2, HEXD, CMTR1, CA13, IFI16, CALHM6, ZNF267, TGM2, STAMBPL1, MAP2, RIPK1, ERAP2, MOB3C, IRF1, BACH1, GRAMD2B, DTX3L, ZC3H12A, CCL5, PTK2B, EDNRA, BATF3, ADAP1, RNF114, MSX1, SHISA5, PYCARD, CASP4, IFI27, GBP3, PSMA4, MX1, PHLDA1, C3, DRAM1, ERAP1, PARP12, SAMHD1, IFITM3, SLIT2, PSMB10, ITPKC, CD68, DNPEP, PTGER4, IL32, EGFLAM, EPPK1, ENC1, IGFLR1, GABARAPL1, TRIM38, ITM2B, USP42, HES4, RBCK1, N4BP1, HFE, KDM6A, NAMPT, BLZF1, HLA-B, LNPEP, RHBDF2, ITGA6, HSD3B7, ITGB4, CREBRF, MR1, LGALS8, RNF213, CA11, RNF24, HERC6, PLSCR4, RNF217, HELZ2, TCIM, DDX60, SHFL, IL4R, DDX60L, NLRC5, H2AC18, CASP1, FAM111A, IL18BP, APOL6, MYD88, IFIT3, ATF3, SQOR, TRIM56, MST1R, TAPBPL, RILP, PMAIP1, MAFF, RAB27B, LIPH, GREM1, AFAP1, DAPK1, GDF15, RBM47, ENOX1, NUB1, B3GALNT1, KLF6, PSME2, IFI44L, SLC2A13, EPGN, BTN3A2, CFB, PSMB8, PSMB9, CDK18, GCH1, ARID5B, SLC37A3, BCL6, HLA-F, UBE2L6, STOM, WARS1, PARP14, IRF9, PRRG4, HELB, IGSF8, SLFN5, CASP10, STAT2, PPA1, HLA-E, FNDC3A, CHSY3, TEC, RIGI, TMPRSS3, IFI30, PLAAT4, UNC93B1, TRIM26, DHX58, NUCB1, PARP10, MTHFR, IRF2, ZC3HAV1, NUDCD1, SOCS3, TLR3, SPATS2L, CLDN23, VPS9D1, SLC1A3, KLF4, PPM1K, MSRB1, RHEBL1, CASP7, IFIT2, CASP8, IRF7, OAS3, LACTB, LGMN, SP110, PDGFRL, THEMIS2, ISG20, C1R, SOD2, TRAFD1, TDRD7, CSF1, CTNNBL1, FAS, APOL3, DOP1A, CFH, LAP3, SLC25A28, RNF149, OASL, CHMP5, B2M, C1S, DUSP10, CNP, CCDC68, ELOVL7, NREP, NOD1, TAP1, PARP3, TMEM106A, HLA-A, FZD5, SAMD9L, KIAA0040, SP100, MFSD12, SP140L, RELB, DUSP4, IL15RA
Column: 41467_2024_50395_MOESM6_ESM.xlsx-Fig_5e-Unnamed_0

Paper: PMC11300799
